Paper: PMC13312502
Source: Rummagene, which extracts columns of genes from supplementary tables. Genes are given as human symbols even where the study used another organism, and not in the table's order.

Column: v1.xml-Table_1-Gene
Genes (6): CASP3, CASP9, CDKN2A, TNNT2, TOP2B, TP53
